Gene lists read by software from the paper's tables and supplementary files (Rummagene). Names were converted to human gene symbols, whatever the organism studied; row order is not kept.

Genes (1158): FUNDC1, TMEM108, OPTN, CLK4, PLAAT5, MMADHC, CAPZA2, FGD6, RBFOX2, C2orf15, MLLT10, TMEM17, TET2, KCNS3, MND1, WWP1, IFI44L, RIMS3, KRTAP5-4, CAPN8, CBL, CTDSP2, NPM3, FLYWCH1, SLC7A6, DNM2, FRZB, TBC1D9B, SUSD1, SPATS2L, ARSH, SNAP47, UCKL1, PRODH2, REEP3, SLC60A1, CALML3, ZNF44, HK2, ACER2, PIH1D1, GAREM2, CAMK1G, ARID5B, STK10, DYNLRB2, DGCR6, P2RY1, FOCAD, PPP1R1A, BTBD1, SLC25A28, TUBB4B, CDH2, AQP7, GRM2, VPS8, DPF1, TFDP3, ARHGAP11B, SPINT3, CD53, CAMSAP1, RNF157, EZHIP, PPP1R16A, CYP7A1, SYT2, INSIG2, C3orf38, MOB3B, SLC18A1, PHKA1, GNA13, TRIM16, SLC19A3, ZNF718, PIAS2, EDN2, PSMC5, C12orf75, TMTC4, LANCL1, PRSS12, GIPC2, SNX15, SCN1B, GRIP1, MYBPC2, MEIS3, PGC, DIPK2B, SLC34A1, TRPC5, ECD, RRH, ANO9, TPCN2, ADAMTSL4, SAMD12, ALKBH8, ME2, ZNF823, RIPOR1, FOXC1, CLEC16A, PPP1R21, TDG, ARHGEF17, DRD2, SLC49A4, CCZ1B, CD2, CSPP1, ACSM5, MRPL39, NLGN4Y, PHYHIP, KRTAP25-1, SLC12A2, BCL2L14, TIMP3, TMEM254, PALMD, DEPTOR, DPF3, SEMA3C, LHFPL6, HOXB5, SOX5, RPA1, MNAT1, ZNF780A, CD99, FMO4, ALCAM, CASP8, FAM120AOS, FKBP9, LRP8, HTR2A, APLF, FKBP11, ADPRM, SALL1, HSD17B10, NUSAP1, CHMP7, USP17L12, NTMT2, RANBP6, RFK, HIPK2, MED21, TPD52, ART3, CD28, RTL8B, TMOD1, LYPLAL1, TSPAN14, POMC, OR4B1, PAX5, METTL21C, MAGI3, RBMY1D, UFC1, TTLL11, FN3K, TNKS, DEAF1, CST9, NAT9, TRIM25, COXFA4L2, TRAM1L1, FTCD, APCS, EGFLAM, SH2D4A, FAR2, KLF11, PSMD8, BST2, C1QTNF6, OR8H2, ZNF821, RPL27A, FARP1, SPRY4, HCFC2, TPI1, REXO4, TPRG1, FASTK, ABR, ARIH2, PRR29, AMN1, HRK, LRTM3, LCP2, ZNF549, SLC7A13, PSME1, UTY, RPS6KB2, ING1, ZNF431, ENG, NPR2, S100A6, RSAD2, BTN3A3, C19orf44, RIPOR2, GPR37L1, VPS72, ANKHD1, PSG2, MNDA, DAAM2, AFG2A, TEKT1, C10orf71, KRTAP5-2, DCAF13, TRIM64C, KIF3A, TSPAN5, VWA3B, H2AC16, KANK1, CPXM2, HADH, FMN1, ORC3, BHMT2, EIF3C, OGFRL1, FAHD2A, RTL8A, SZT2, CNTN3, PPFIBP2, CAPN6, SLC39A14, PALLD, MN1, DMKN, RCAN2, LCE1B, ACOD1, INTS2, DEFB112, NCOA2, PTX4, NEK4, PTPRM, NIPAL1, FZD4, SAMSN1, TSNARE1, NSMAF, PNOC, ADGRD1, MFSD6, MFSD1, LTO1, ARHGAP29, CEP85, ANXA7, CR2, CITED2, DSG4, FGF16, YIPF1, POPDC2, SSUH2, MLH3, NCOA3, TMEM88, RAPGEF6, ACKR3, RYR3, ODF4, VWA8, PSMB6, MMS22L, POLR2M, ASS1, S100A8, DBI, PLOD2, ALDH1L1, NAGS, RAMP1, IGFALS, GAL3ST1, FMO2, OR6M1, RGS9BP, SECISBP2L, MAP3K7, FHOD3, SMIM23, TBC1D10B, PTBP2, CCDC89, NFATC2, GTF2A1L, IGSF21, HES5, IL7R, PI15, SIMC1, PTS, CRABP2, CCL28, THAP10, KRT31, GAR1, SLC10A2, SURF1, REC114, ZBTB39, CPTP, EARS2, GALNT13, ASIC2, KLK10, DLG5, SLC22A5, LAT, FBXO25, SKP2, ABCC6, ZBTB34, GRM3, CIP2A, ARPP21, NELFCD, AIM2, CYB5R2, TRMT2A, CCR3, LEO1, KHDC1L, NHSL1, PDLIM2, GNAI1, TSPYL2, PGK1, WNT11, ITGB6, PSMA8, PRKAG3, HS6ST3, MRPL27, ZRANB1, CCDC87, GAD1, PHKB, TMT1A, ZFP64, ELOB, ADAMTSL5, ANXA3, CDIN1, CBLN2, ZBTB7C, BNC2, GLYCTK, IVNS1ABP, ASPRV1, PTCD2, EEF1D, UBA1, ST20-MTHFS, NSUN4, BNIP3, ZNF101, PPP2R2A, IFT80, SIGLEC15, OR5K3, PILRA, DISP2, RBP7, LRRC40, FGF7, AKR1D1, CPNE2, OR2T6, GINS3, MYO1F, IRF8, RPS4Y2, IMPACT, DEFB124, NR2F2, SNX2, ALG11, PLCL2, PRKCQ, PRM2, CTXN3, TMC7, SLC1A3, FGF10, CREBZF, DKKL1, RSRC1, PABPN1L, BIRC3, CFHR3, ELL2, JAK2, NEUROD1, PIP5K1C, GABRD, ERN2, ZNF488, KDM6A, ARHGAP5, PTPRO, THRSP, MAP3K4, KCNQ5, ARNT2, MRPS23, SLITRK4, DPH3, ANKRD6, PLXDC2, ARGLU1, SP2, COMMD4, RWDD4, RPS6KA1, C1orf105, GRB10, ILK, ACTN2, PPP3R1, ZBED5, PLGLB2, TEX12, HOMER1, BPY2B, GDPGP1, WARS1, STPG1, TXNRD3, DSC2, EIF2AK3, SPATA31A1, ZFX, S100A12, AIMP2, FAM204A, LRRTM2, TMEM147, MECOM, CCHCR1, PUDP, CACNA1H, ASB15, ANKRD30B, FHIP2A, SLC4A2, DCAF4L2, CACFD1, FGFR2, FLOT1, PWWP3B, LMAN1, ZNF280D, ADCY2, IFNG, ACOT9, PFAS, FRMPD4, LTK, CAST, CCDC110, LHFPL7, NFKB1, APBB2, SLC43A1, NBPF10, EI24, AKR1B15, WBP11, ACTG1, SAG, EPHB2, CEP97, TCF24, C14orf93, KRTAP3-2, SRARP, BAG1, CTSS, GCOM1, INPP4A, ARPC2, TOR1AIP2, SMG1, ZNF225, SNAI2, GOLPH3, EIF1AY, PSTPIP2, SIRT5, PDLIM1, SMAD9, LRP4, PAQR3, CDH11, CCM2L, PCSK5, LBR, PDP1, RPS4Y1, KIAA0232, RAN, SPRED2, ST8SIA6, OSGIN2, RC3H1, IKBKB, ASB16, NOS1, HYAL1, DCXR, ANTXR2, CKAP5, KCNA3, COL8A2, PDE5A, CHMP2B, LCN6, PRDM9, SLC12A6, CA9, RASL11B, EYA1, PDE4B, ID1, NRBP1, SIRAL1, IL18, PPP1R12B, C5AR2, STMP1, SCUBE2, ZBED11, DAZ4, PSKH2, CASQ2, ZNF181, SURF4, TGIF1, MMD, MASP1, EVI2A, CYLD, ZFAND4, TSPYL4, USE1, SLC16A7, ZNF540, REL, GRAMD1B, LIPH, SYTL2, PRP4K, CD109, EPB42, DNAJB11, MYL9, SCX, CDKAL1, QTMAN, CHMP4B, C21orf91, ZNF57, SLC25A24, BMX, LBP, RPLP1, VCPKMT, HOXA10, TAF7L, NOSIP, EFR3B, DNM1L, TRAIP, IMPA2, PPP1R9A, CCDC9, CLK1, SH2B3, NEDD1, C3orf18, SAMD14, GSR, CDC42, NELFE, ZDHHC2, COL5A3, JAML, SERP2, RBKS, KDM5D, NIBAN1, ENPP2, LIPT2, GPT2, CCL14, POLR2D, SECTM1, SLC25A34, YWHAZ, CLDN8, CLEC4E, CFAP20DC, FYB2, UBTD2, MAPK7, C3orf70, JAK1, KRT75, RFPL4A, TOB1, ZNF513, LIN54, ZNF233, PDAP1, GCFC2, MIEF2, IL4R, LEP, BTN3A1, ARC, FBXO30, MCM10, NFYB, OXCT1, SETBP1, DDX3Y, SOD2, ULBP1, NMI, RFLNA, GNG12, ADAMTS19, DCLRE1C, NEK8, THY1, BTK, DEFB106A, PCDHB9, DENND5B, SFRP1, FRMD6, RAB12, XRCC2, ZFHX4, EML1, CDC73, NBPF11, BLCAP, METTL9, VBP1, ZNF711, HSF2, ASAH2, SNED1, SETDB2, POFUT2, CYP27A1, PARVA, CD24, SIAH1, DRAM1, CHN2, SMARCE1, PGPEP1L, PRKAB2, FYB1, TGFB1, TBCC, ZRSR2, RETREG1, PIN4, MAPKAP1, ARMC8, SRPK2, APOC1, TAS1R3, BCL2L11, SERPINB7, MCTP1, SYDE2, RPL41, CHMP6, MAB21L4, OCRL, IGF2BP2, QPCTL, EIF1AX, APLN, INAVA, TECPR2, TNNI3K, NSMCE1, ADAMTSL3, LCE1D, KRT34, EPHA1, EDEM3, ATG16L1, WDR26, NRF1, POLD1, PBRM1, CCDC25, CUX2, DZIP1, COL9A1, FAS, MEAK7, RAD9A, MIOS, SLC2A4, EIF3L, GSG1L2, TET3, AMOTL1, LYN, GPATCH4, SYNJ2, NR3C2, ABCC1, MS4A4A, ARHGAP6, FANCD2OS, SELENOI, KRTAP21-1, METTL4, ZDBF2, TCF20, FAM110A, PER2, TSTD1, ZNF423, IFITM2, AOX1, AMPD3, ENTPD4, RAB36, LRRFIP2, TMC1, ZHX1-C8orf76, MPPED2, GABRA4, C2CD3, KCNJ8, OAZ2, KCNH5, SNX27, NBPF20, SLIT3, CASZ1, RASAL3, LRRC52, HLA-DQA1, CALB2, DOCK3, TTC16, HKDC1, CTNNBIP1, TIMP4, ZNF239, TBC1D1, ADCYAP1R1, HK1, UNC5C, FZD7, SMCR8, P2RX1, ASB14, ADH4, STRIP2, TMEM38A, HFM1, CREBBP, FAABTP, GAS2, DAAM1, KLF10, TNS3, FCGR2A, CENATAC, MTARC1, CXCR1, IL1RAP, VAV3, OR10A6, PTPRF, MAP1LC3A, TIPIN, CAB39L, FAM241A, FICD, NFIB, HMBS, MAP3K9, GPAT4, OR8H1, KCNQ4, PRKX, AKR1B1, ZDHHC3, MED28, SPINK2, LILRB1, PCDHB1, SBF1, KBTBD8, LYRM2, MALRD1, GINM1, PMAIP1, DDX60, LMO2, ENTPD5, ETS2, ZNF576, PSG1, RBBP7, BTN3A2, SCN2B, ANK2, FFAR2, ALDH2, EPHA4, QSOX2, TNFRSF11A, ZNF32, DDX3X, SPINK5, MLLT11, CDC37L1, GPT, TFRC, UGT3A1, RRAS, SLC16A4, KRTAP10-3, ZNF320, RMND5B, FTCDNL1, ACOT11, CD38, PNPLA6, TNKS2, STARD9, FAM221B, LLGL2, HMHB1, IRF2BPL, IL1RAPL2, MITF, RARG, TMEM120A, NANOS1, ZNF610, ARSL, ATP8B4, ZNF273, CCDC69, CAVIN3, ELOA2, MAMSTR, NAA20, VAMP8, EDC4, MTIF3, ADAMTSL1, TEX44, MYH9, LYZ, EIF2S3, STAG1, UBA7, ABCA1, HACD3, CD5L, MAPK6, ETV6, DDX46, ZNF620, ZNF518B, PYGO1, OGFOD1, MAGEA2, SEC14L2, AURKA, APPL1, MYOZ2, TMEM63B, DGKD, CISH, SLC5A2, PHGDH, CLCN2, UTP18, HSD3B7, IKZF2, PHF11, KCNN2, LRRC3B, CENPK, UNC13C, SLC16A1, RRM1, NKD2, ENO3, CEBPZOS, ATRNL1, IER5L, CAMK2G, CLOCK, CELF1, CEP19, EPS8L2, KATNBL1, KHDRBS3, BCAS2, IFIT1, DNAAF3, RSU1, SNCA, SF3B5, PLEKHD1, PIK3R5, H1-1, RRP7A, TNFAIP2, ST3GAL6, GPRC5A, CSTF1, PCED1B, NRIP1, POR, MEI4, BCKDHB, ALPK2, RBM46, TUBB2A, KRT76, CAPN7, MLXIPL, XKRX, CHD2, B3GAT2, NELL2, NCF1, FGF2, STS, TECTB, FCHSD2, ATP13A4, NLRP14, DBR1, DYNC1I1, UBL4B, APOA1, MEIOB, CA5A, DNAH9, GPD1, ROBO1, ARHGDIB, OR2T2, UNC13B, CDKL3, PAIP1, SH3GL1, CASP9, RANGAP1, RABEP1, GBE1, IER3, CEP57L1, FLII, C5orf63, NKAIN2, GRK1, C2CD5, BEST4, LIN9, NEDD4, GREM1, LOXL4, NMNAT3, SEC14L4, CA5B, DCPH1, NMNAT1, TRNAU1AP, ACTR3B, MTERF3, PLCG1, MAGEA6, GLYATL2, SOD3, KLHL29, C22orf23, VASN, RTL8C, STAM2, RASSF5, ZC3H12C, HTN3, LTBP1, SLC4A11, AMPD1, MAN2A2, LPL, EIF4G3, COA6, DRG2, AIP, PTTG2, GGT7, MVB12B, REEP5, ANKZF1, PUF60, IFITM5, TBX3, ZBTB43, DOCK6, FUBP1, UNC45B, ALG6, PKNOX2, BDNF, ADAMTS12, IL36R, ARRDC2, ZNF704, AKAP13, ATP8A2, EFNA5, CDHR1, MLEC, AGPAT4, SASH1, H3-3B, COPS8, TRIOBP, IFITM1, MYO19, SMCP, COPS5, DERL2, PCNT, PFKM, NAMPT, MAP4K1, B4GALT6, MIMS2, TXLNG, FABP3, RAP1GDS1, GMEB2, INTS10, ACTMAP, PPM1L, IFFO2, SGSM1, CXCR2, NEK10, ANKRD24, TAS2R30, GOLGA8N, FNDC3B, PLEKHA1, ADSL, CENPM, ABHD17A, TOM1, ARHGEF10L, USP9Y, FGF6, LMNTD1, MSR1, ST3GAL2, SPX, G3BP2, PRPF38B, ST6GALNAC2, GLS, TACR1, PCDHB5, LRAT, TGM4, EGLN3, MST1, HYAL3, PLEKHO1, IRX3, SMAD6, ALDH1A1, ZNF250, CAPN10, CMPK2, C19orf81, ZNF526, EHF, ZNF852, DYM, ZRANB2, FLRT3, DNAH1, GAGE12C, PIK3R1, LAMA1, GAS6, CLDN25, CHGA, PLXNC1, PDE10A, SPMIP9, TRIM52, ZNF684, ZFY, TSHR, ZNF519, MKI67, SLFN5, C1GALT1, CLMN, FAM131C, PLOD1, FAU, CERS6, LCOR, WRAP73, TMEM37, MYL6B, TM2D1
Column: mmc2.xlsx-Acute_Untrained_Exercise-Gene_Symbol

Genes (854): GYS1, NTPCR, MYLK3, ACTN4, TRIM25, CNOT6L, GATAD1, RNF114, FBXO21, MACIR, APCDD1, ST3GAL5, MXI1, JPH2, ABRAXAS2, HMGCS1, TTLL11, TIMP3, CCNL1, STAM, CABP1, POGK, HIGD1A, G0S2, MYLIP, ALG2, SMG1, HIPK3, NR4A1, RFT1, EZR, CCSAP, COX7A2, PGF, AVIL, AGAP4, COL4A1, TANGO2, DIXDC1, SLC25A30, MSTN, PATZ1, LAMTOR3, MYORG, CTDSP2, SLC35D1, FOSL2, MTX2, FILIP1, GOLGA4, DYRK2, RCAN1, EEPD1, SDCBP, COX10, DEK, GHR, CSTB, KLF6, ZNF43, ESYT2, SELENOP, TMEM140, TIMM17A, LSMEM1, SERTAD2, ABHD11, CLDN12, LCP2, CBL, NEK3, AMPD1, SLC12A6, PLEKHG1, ASPH, SLC25A25, HAUS1, YLPM1, SOCS7, TAS2R30, ZNF675, NET1, ZC2HC1C, MRPL34, ZNF740, SLC25A34, CEP295, PPM1L, PPP1R27, USP2, XPO1, MAD2L1BP, BCAR3, SLC15A4, RHOU, LRRC30, PKM, ZHX1-C8orf76, PMP22, OSTF1, CLCN6, GPR4, LILRB2, LARP4, HCCS, GPI, CES3, KLHL38, CD274, FOXP2, ABHD18, LRRC8A, MYC, MTFR1, ASB11, E2F4, ZKSCAN8, SMYD2, TTBK2, SIAE, CFB, SRSF3, TBX3, CORO1C, PATL1, NBPF20, EPB41L5, ME3, DNAJB4, CPEB3, NR4A2, JKAMP, TRO, SMPD1, RORC, PTPRQ, FAM43A, KLF4, ANK3, TMCC2, ID3, RNGTT, HEY1, STAT3, TMEM220, KLF7, HSPE1, LRP4, GCC1, ZNF223, CPT1B, P2RY2, TMEM150A, ZNF382, RRAGC, KLF11, ENPP5, ANO6, PXDC1, KLB, CISH, KCNJ2, MFN2, ADGRG1, FSD2, FNIP1, ATP1A1, SLC38A1, SLC6A8, LDB1, TMOD4, PPP1R15A, DEPTOR, ZNF780A, ITGB3, WBP1L, GNAL, MRS2, GLUL, MYOD1, SSH2, TUBA1C, MINDY2, SNAI2, H1-4, CDK4, CFL1, GBP1, FHL3, MKNK2, SGCD, IGF1R, DYRK1B, HLF, ZNF239, PHACTR2, SLC18B1, GNAI1, ZNF557, NIPAL1, PRODH, STAC3, DLC1, CATSPER3, YPEL3, CRIPT, CIRBP, PPP1R3E, FARP2, MTA3, TCIM, ADAMTS1, FAT1, BACH1, ENPEP, MTFR1L, USP6, ELF4, MPZL2, CA14, JPH1, CCDC28B, PDIK1L, PTGR3, SDC4, PPP1R8, MAP2K3, OTUD1, ZSWIM6, ANGPTL2, SH2D3C, ZNF443, DDR1, CLIC4, CLIP1, CEP68, ADRB2, DNAAF9, GCH1, SORT1, MLXIP, HEATR6, ZBTB21, SCARB2, SRSF10, HACD1, TP63, PRKAG2, ZNF227, RGCC, ACSL4, PSPC1, ABRA, GADD45G, IQCC, TMT1A, ILK, MYL9, MYH9, KLF15, GJA1, TAMALIN, SHISA5, SLC2A3, OSGIN1, JOSD1, LRRC14B, FMNL2, BMPR1A, TNFAIP3, RHEB, CIART, CCNT2, IP6K3, RIMOC1, SYNE2, SLC36A2, C1orf21, IDH3B, SPRED2, ZFP30, PEDS1-UBE2V1, ZNF790, SLC2A4, GIMAP7, SLIT3, GIPC2, ZKSCAN5, FOXN2, CHORDC1, SLC35D2, ALPK3, FNIP2, MSN, ABCA1, NOCT, BIRC3, LTO1, SERTAD3, NBPF12, BTG3, FHIP1A, RASGEF1B, NFKB2, ZBTB14, CFLAR, CTTNBP2NL, YOD1, DDIT3, MYF6, ZFAND5, AKAP6, PRTG, ZNF197, PPIF, YIPF7, LRRC2, PDE4B, HSPA1B, YWHAH, TRIM63, UBE2F, USP36, BRWD1, FADS3, ZBTB10, DUSP26, TNFSF10, ACTA2, BSG, SERPINH1, MIMS1, ARRB1, LRIG1, LRRC58, ZNF90, LASP1, FLCN, GTF2H1, SMAD6, NFATC3, ERF, SPRY4, NABP1, VPS37B, UCP3, AP5M1, GOT1, SPIN2B, DPYD, LPAR6, NT5C1A, POC5, ASAH1, SLC39A6, PKDCC, PERM1, TAGLN, ZNF626, ZNF577, CCDC39, FARP1, RASA4, LCN8, GRIP2, SNAI3, GATB, ACE, ACOT11, FNBP4, ZNF613, PTTG1IP, SC5D, RASA4B, GDNF, ZNF107, KLF3, GARRE1, PWWP3B, FRMPD1, SIPA1L3, ASB5, GPR157, STK10, DAG1, ERG, NBPF1, CENATAC, SLC25A12, PGM5, CAV3, IFRD1, KDM3B, SLC29A1, ANGPT2, PDE7A, IDI1, POLA2, PMS2, CREBRF, ACKR3, ERBIN, PDP1, RNF146, SOX18, ADCY2, LRIG3, LYRM1, PICALM, EFNB2, RRAD, TINAGL1, BCL9, SLC2A14, TXLNA, HK2, NOS1, SRGN, TAPBPL, PFN1, C4orf46, RETREG1, ATP13A3, POPDC2, VEGFA, CACNG1, DOK5, STARD9, TMEM9B, PIK3R1, SMPDL3A, GBP4, ADAMTS9, CX3CL1, ART3, JCAD, ARHGEF6, STK38L, TUBA1A, UBE4A, MPC1, USP38, SLC9C1, ZKSCAN1, SESN1, LRRC66, PIP4P1, NMRK2, TP53INP2, TTC12, TTC21A, DNAJA1, PHC2, ENG, ZXDC, ARPP21, GALP, GGNBP2, SCML1, SLC19A2, FABP3, TPI1, VASP, KLHL2, TMCC3, GGCT, CSRP1, SFXN5, CMTM3, GJA5, NPHP1, NAPA, NPC2, PPARGC1A, PGM2, ID1, ATP1A2, ITGA5, CCND1, ABCA5, CTNNA1, PTBP1, BANP, C14orf119, GNA13, SOX6, NECTIN2, SLFN11, BCL2L1, SMIM12, FASTKD4, MBP, ESYT1, OBSL1, NOP16, TUBA8, DUSP3, OSTM1, KPNA5, STXBP1, HOXB3, IKZF5, IDH3A, HSPD1, PFKFB2, ELOVL5, ELF2, EYA4, HOXC9, SEPHS2, PPFIA4, SEMA3C, CLEC2D, PNP, DRAM1, HSPH1, ZNF461, SVIL, SATB1, TBC1D8, ID2, NMNAT1, TAS2R3, TMEM237, CMBL, ICA1, PPM1K, TCEA1, PPIL3, NBPF11, HSPA1A, CEP85, ZNF92, HTRA3, ANXA2R, ZNF215, HSPBAP1, METTL8, CD9, MRPS30, SHISA4, PLXNA2, RBPMS, SPRY1, CAB39, VDAC2, PARP9, SP3, EIF3F, CFAP206, TSSK3, TBL1X, ELL2, CSRNP1, FZD7, PCMTD1, MXD1, PIM3, MYADM, RAB12, KLF2, ZC3H12D, SLC1A3, NFIL3, SLC16A3, CCDC152, LINGO4, VPS8, EIF2S1, MRRF, TACO1, OSBP, PARP3, RFLNB, UBE2G1, SLC37A1, DGKZ, KAT2B, TRAFD1, LNX1, LRRC69, ZFPM2, CKMT2, OGT, VGLL2, SLC38A6, CAMTA1, ST3GAL1, MARCHF7, ASB14, FLNB, SLC25A11, ALDH1L1, NBPF19, PRADC1, ZSCAN29, TJP1, BACH2, FKBP7, CPEB4, NUMA1, CNN2, ETFDH, LUZP1, NT5C2, TES, MAP7D3, RBBP8, EVA1C, FAM110B, PLEKHG2, BLCAP, IFNAR2, SIAH2, NDRG1, BAZ1B, LRRC52, ZNF649, FMO2, HEY2, KLHL21, IFITM2, ABLIM3, EIF2AK3, OTUD4, COX6A1, BHLHE40, CAPN8, E2F8, SH3GLB1, SMC6, GCOM1, SLC7A8, SLC20A1, ATP6V0B, ACSL1, ZCCHC8, ATPSCKMT, JDP2, EFR3A, HSPA9, LRP6, ACTG1, ZNF595, FN3K, ADAMTS4, KIF13A, IRF2BP2, SNX16, PLS3, SGCB, TMTC1, PCNT, PFN2, TMEM164, LMO7, TFAP2A, KCNQ4, DCAKD, SMTNL1, CCL2, LYSET, NR4A3, AKT2, ARHGEF18, FBP2, GIMAP4, ZDBF2, RUBCN, MKRN2OS, ATP1B3, HSPB1, DENND3, GNPDA1, SORBS1, GPX3, IFIT1, SLC25A3, ZNF440, RPS25, EMP1, ZNF415, SLC38A4, ADM, UGP2, SEC14L1, RIPOR1, PIM1, ZNF44, APEH, ZNF253, PPTC7, SLC11A2, RTP4, CALD1, ZFP36L1, PARM1, JADE2, DLST, HOMEZ, KPNA2, ENDOG, PTP4A3, COQ10A, ZNF606, PDK4, ZC3H12C, PMAIP1, C1orf162, CHD9, DIAPH2, MED13, PIK3R3, MCM9, WHAMM, KSR1, DDIT4, ZNF211, AGAP6, CALM1, RND3, PM20D2, PDGFB, RFTN1, CPOX, PHLDB2, ZNF331, APOL2, ACSM3, P2RY14, ACSF2, LRRC38, TRIM7, PECAM1, PEPD, OR4S1, WARS1, CNTNAP3, TRIM32, IRS2, SERPINB9, AAAS, PIP5K1C, CCR3, MID1IP1, BMPR2, CDK17, EAPP, ESCO1, ARRDC4, SERPINI1, ANKRD13C, PNRC2, SERINC2, H2AC6, TUBA1B, STX11, HINT2, FOXP4, SMARCA1, MYOG, ATP8B1, TNIK, CASTOR2, EBPL, RAB3IP, EFCAB10, IGFBP7, FBXO32, SMAD1, ZHX1, PTGIS, SEMA6A, KITLG, CITED2, HDHD2, SLC22A5, ZNF708, GASK1B, ZNF350, NUDCD2, C1QTNF3, LMOD3, DHX58, MEOX1, TBC1D1, DYNLL1, ZNF136, ZNF30, AKAP12, TIMM50, NAMPT, IMMT, ARID5B, MASP1, C6orf136, OXNAD1, MAFF, CTPS2, ZNF398, ZCCHC2, TTC9, SMARCD2, SLC29A2, PPIE, MLXIPL, SEMA6D, KCTD10, PLXNC1, TANK, PDE11A, CCN2, AKAP1, MYLK2, ZNF426, ITPRIPL1, ENO1, LONRF3, SLC25A33, STC2, PGAM2, S1PR1, S100A11, DGAT1, TMEM165, TUBB2A, LATS2, STOM, LRRC32, CBLB, CAVIN4, NARS1, MCM4, ZNF346, HHATL, ARFGAP2, ZFP36, CIPC, KLHL40, RIT1, CTSA, NETO2, LPIN1, ETV6, GPAT3, ATG4A, EPC1, CEACAM1, PPP2R3A, HSPA4L, DAAM1, MECOM, TUSC3, BPGM
Column: mmc2.xlsx-Acute_Untrained_Exercise-Gene_Symbol_1

Genes (417): GNA13, PNP, FBXO32, BCAR3, LPIN1, ST3GAL5, DGKD, SRPK3, AHSA1, CENATAC, MYOG, CKMT2, HSPA1B, HSPBAP1, TOMM40, RFTN1, JUN, DCDC2, NFIL3, CLDN12, GOT1, GBP4, VGLL2, PYGO2, LONRF1, WBP1L, TAGLN, BANP, RETREG1, DERL1, ANGPTL2, MT1B, MCM4, LINGO4, BCL2L1, SLFN5, ASAH1, HEATR6, STC2, CLIP4, RHOB, PDE4B, OXNAD1, TNFSF10, ZFAND5, RASA4, GABARAPL1, HSPH1, TIA1, PPP1R15A, CACNG1, SORD, SOCS7, TIMM50, MYC, TRIM63, RNF103, MCL1, PRRG1, TUBA1A, PGM5, E2F8, CCDC32, STAT3, TBX3, CREBRF, SNED1, SDCBP, FAM193B, TCIM, TANGO2, RFXAP, TMEM33, TRIB1, PIM1, CPT1B, PPP1R3E, ITGA5, GPATCH4, IFI44, TRA2A, PKDCC, BACH1, SLC20A1, SORT1, MPZ, HEY1, EPC1, MSN, PPIF, GPX3, MAD2L2, SLC25A30, MSTN, NR4A3, NKAIN1, MICOS13, PPP1R27, H1-4, SMTNL1, FABP3, IFIT1, ID1, SLC39A14, STOM, POPDC2, BEST3, ATP8B1, HGS, CIPC, LSMEM1, GADD45B, SLCO4A1, ENDOG, CDK4, PREB, ARL17B, CLCN6, GADD45G, DNAAF9, FKBP4, MRLN, MAP3K7CL, KLHL38, PARP9, ZBTB21, STK39, DNAJB4, SYNPO2L, ID2, CRK, LYSET, TP63, ACER3, IFIT3, KSR1, TAS2R3, HIGD1A, ADRB2, GTF2F2, SLC11A2, PRKAG2, LNX1, SHISA4, ACTN4, SLC25A25, HSPA4L, ID3, ENPP5, SLC29A2, ELF2, SMAD6, ANXA2R, GSDME, PRSS58, ZNF852, PLEKHB2, GPR157, PLEKHG1, MYH9, KLF15, CX3CL1, SRSF5, KLF7, PDIK1L, RASGEF1B, LRRC66, ZNF30, SORBS1, ACSL1, IFRD1, MAP7D3, TES, KITLG, SEMA3C, CSRNP1, PNRC2, GIMAP7, DLGAP4, PDK4, SNAI3, TXLNA, RNF114, TACO1, CAPN8, HSPA1A, PIK3R3, ABRA, TMCC3, OTUD1, PTP4A3, KCNQ4, RORC, PRODH, ATP6V0B, TRUB2, BLVRB, DCTPP1, LRRC52, SLC2A3, B3GNT5, RHEB, TSNARE1, GBP1, TRMT5, FLNB, GET1, CSRP1, PMP22, CES3, PDE7A, GATD3, APBB2, TGIF1, SDC4, CAVIN4, RRAGC, ZNF608, PSMD8, NECTIN2, PPARGC1A, KLF2, SLC25A34, MT1G, PXDC1, LRRC32, DNAJA1, POC5, MT1X, ENPP4, SGCD, CIART, AKAP1, HSPD1, JOSD1, YOD1, ZBTB10, FMO2, ABHD4, DDIT3, CHAF1B, NUDCD3, TTLL11, NKAIN2, ZNF540, PER1, GP1BA, GIMAP4, UCP3, MKNK2, ADAMTS1, GPAT3, ZCCHC2, OSGIN1, ART3, NR4A2, PRMT5, SLC19A2, WHAMM, ESYT1, SLC15A4, G0S2, SMG1, BDH1, ARHGAP31, ZNF92, TMEM140, NETO2, ARID5B, RAB3IP, MYRFL, NPHP1, VPS35, KLHL21, PHC2, KLF3, MTLN, SEPHS2, CHORDC1, FLCN, BID, SLC38A1, SMAD7, NPC2, PFKFB2, SAMD9, WARS1, CISH, RAD51C, EIF2AK3, MYLIP, S1PR1, NIPAL1, EPHA7, HES1, DEPTOR, ADM, ADAMTS9, ELP2, VASP, HSPB3, CEP85, MLX, HACD1, CMBL, IQCC, ZSWIM6, DDR1, PERM1, APOO, TAMALIN, PTTG1IP, IRF2BPL, SLC22A5, GOLGA8J, BSG, ZFP30, TMEM171, ZNF556, BHLHE40, MT1H, PTTG2, NAMPT, ARPP21, IRS2, SETDB2, FMNL2, DDIT4, GOLGA4, STIP1, TCEA1, BLCAP, KLF6, CALM2, BTG2, ZNF326, ATF3, VEGFA, DYRK1B, CD38, STK38L, MLYCD, MT1M, FKBP7, IP6K3, ZXDC, SLC7A8, CHMP2B, ERG, SLC25A33, UBE2F, KLF4, HSP90AA1, ALG2, ZNF595, HK2, TUBA8, CDK17, NR4A1, USP2, RPS6KA1, SRGN, ALPK3, CLDN25, PCNT, ZNF225, SF3B5, PAICS, CTSA, HMOX1, ZNF799, DUSP23, PLXNA2, MT2A, ACSL4, IDI1, IRF2BP2, TUBA1C, NVL, MPZL2, MTFR1, GNPDA1, LRRC2, SMPDL3A, PLVAP, ZCCHC8, IL4R, SERPINH1, FNBP4, EEF2K, MAFF, SEMA6A, ASB5, DNM1L, GALNT13, XPO1, HHATL, PIK3R1, DYNLL1, FNIP2, SLC6A8, CPEB4, IL18, MASP1, C4orf46, PPTC7, ZPBP, GDNF, KLHL40, FZD7, MT1A, ARHGEF6, CD5L, SPRY1, RIT1, CCDC28B, FAM110B
Column: mmc2.xlsx-Acute_Untrained_Exercise-Gene_Symbol_2

Genes (231): SLC25A25, PPARGC1A, PHC2, CX3CL1, NR4A3, RFTN1, HIGD1A, DYNLL1, HSPA1B, ARID5B, VASP, PPTC7, NR4A1, BSG, HK2, ARHGEF6, STK38L, MSN, GPX3, CSRP1, CDK17, FKBP7, ALG2, HSPA1A, ZFAND5, STC2, ZCCHC2, KLHL40, GNPDA1, PMP22, LYSET, LPIN1, KLHL21, ST3GAL5, ADAMTS9, ENDOG, PRKAG2, SLC19A2, SMG1, FZD7, KLF2, HSPA4L, SLC11A2, BANP, TIMM50, BCL2L1, CTSA, OTUD1, FBXO32, DNAAF9, TMEM140, TBX3, KLHL38, ID3, PRODH, FLNB, HSPH1, ESYT1, PLEKHG1, OSGIN1, TUBA8, LRRC32, BCAR3, ZBTB21, OXNAD1, ASB5, BHLHE40, STAT3, TES, SLC20A1, YOD1, ENPP5, ABRA, CHORDC1, SEPHS2, WBP1L, MAFF, PPP1R15A, SMPDL3A, RETREG1, RASGEF1B, SORBS1, HHATL, TACO1, FLCN, CLDN12, ZCCHC8, UBE2F, MYH9, SERPINH1, ACSL1, KLF6, RIT1, ZSWIM6, MCM4, NECTIN2, TXLNA, KCNQ4, RHEB, WARS1, PXDC1, MAP7D3, KLF3, LRRC2, MYC, GPR157, RAB3IP, C4orf46, PIK3R3, VGLL2, CES3, UCP3, SNAI3, CSRNP1, SLC7A8, LRRC52, TCEA1, SLC25A34, NFIL3, PNRC2, USP2, KSR1, HSPD1, BACH1, GPAT3, TUBA1C, IP6K3, ALPK3, ACTN4, RORC, LINGO4, GNA13, FABP3, ZXDC, SMAD6, ID2, CAPN8, RNF114, ID1, SLC22A5, SLC25A33, CPEB4, ADAMTS1, TUBA1A, ATP8B1, GOT1, KITLG, KLF7, ASAH1, MASP1, ZBTB10, AKAP1, CLCN6, PCNT, SLC25A30, STOM, NETO2, ACSL4, HSPBAP1, ATP6V0B, VEGFA, PFKFB2, CKMT2, JOSD1, NPC2, DNAJB4, PTTG1IP, GBP1, ADM, WHAMM, ANGPTL2, PPIF, SLC38A1, SORT1, PDK4, PERM1, RRAGC, TRIM63, HEY1, MTFR1, TANGO2, ITGA5, ADRB2, MKNK2, S1PR1, IQCC, PIM1, KLF4, DDIT4, CDK4, PTP4A3, GDNF, PPP1R27, CREBRF, SLC6A8, DDIT3, XPO1, CCDC28B, FAM110B, MPZL2, PKDCC, KLF15, IRS2, FNIP2, ERICH5, SLC15A4, PLXNA2, IDI1, CEP85, IFRD1, SLC2A3, IRF2BP2, CPT1B, SRGN, EIF2AK3, CIART, E2F8, NR4A2, DNAJA1, PNP, CISH, NAMPT, TAMALIN, SOCS7, PDE7A, SDCBP, GOLGA4, TAGLN, CIPC, SDC4, PPP1R3E
Column: mmc2.xlsx-Acute_Untrained_Exercise-UA_B_increased_both_231

Genes (86): POU4F3, HES1, HGS, MT1A, BID, HMOX1, DUSP23, TMEM171, BTG2, ACER3, SMAD7, GADD45B, VPS35, DLGAP4, TOMM40, BDH1, MT1B, TGIF1, PLVAP, MLX, ZNF852, ABHD4, TRA2A, STK39, MAD2L2, GABARAPL1, PTTG2, ZNF326, MT1M, PLEKHB2, MCL1, MYRFL, JUN, APOO, PAICS, PER1, SETDB2, NUDCD3, MLYCD, SORD, CLIP4, TRMT5, RAD51C, ENPP4, PSMD8, CHMP2B, FKBP4, SLC39A14, ZNF556, SNED1, PREB, TRUB2, BEST3, BLVRB, MT1H, DGKD, HSP90AA1, GALNT13, MT1X, PRMT5, GATD3, AHSA1, ARHGAP31, RHOB, DCTPP1, MICOS13, TSNARE1, STIP1, B3GNT5, DCDC2, MT2A, CRK, SLCO4A1, TMEM33, ATF3, GPATCH4, ELP2, CCDC32, IL4R, RNF103, MT1G, DNM1L, GTF2F2, DERL1, MRLN, SF3B5
Column: mmc2.xlsx-Acute_Untrained_Exercise-UA_B_increased_male_only_87

Genes (273): LONRF3, ACTG1, NOCT, LRRC14B, SESN1, ERF, COX6A1, PGM2, LARP4, FBP2, DCAKD, SLC29A1, MIMS1, MRPL34, PEPD, LRRC8A, MRPS30, STK10, CCND1, ZC2HC1C, CCN2, GCH1, ETFDH, SIAH2, ENO1, DGKZ, ESCO1, GYS1, AP5M1, ATP1B3, SLIT3, DENND3, DGAT1, APEH, SMPD1, TP53INP2, FAM43A, S100A11, HSPE1, P2RY14, SLC16A3, PDP1, TBC1D8, CD274, SERPINI1, ABCA5, MPC1, NTPCR, PKM, TTC21A, CTNNA1, MEOX1, IGFBP7, ENG, TMEM9B, TUBB2A, ELOVL5, ME3, ATG4A, ACKR3, AKAP12, SLC38A6, SCML1, PIM3, KCNJ2, SIPA1L3, LCP2, AKT2, EZR, KCTD10, MRS2, FASTKD4, PTBP1, SIAE, DLST, IDH3A, SLC25A11, FSD2, EMP1, IMMT, DRAM1, MKRN2OS, NARS1, BPGM, RGCC, TRIM25, CCR3, CLIC4, RNGTT, MAP2K3, LAMTOR3, RND3, SOX18, HEY2, PICALM, ASB14, LATS2, RBPMS, PPM1K, TIMM17A, C14orf119, PFN1, ADAMTS4, EVA1C, FADS3, DAAM1, HCCS, YWHAH, SLC37A1, SLFN11, FNIP1, SPRY4, VDAC2, GARRE1, CTTNBP2NL, C6orf136, GCOM1, USP36, ZFP36L1, ZNF346, CMTM3, PDGFB, PLS3, DOK5, TUBA1B, IFITM2, PLEKHG2, TSSK3, SERINC2, LYRM1, ESYT2, COL4A1, PTPRQ, ETV6, KLB, MRRF, PIP5K1C, TRO, RUBCN, CNN2, AAAS, OGT, RBBP8, BIRC3, PARM1, TMEM165, RIPOR1, ALDH1L1, SLC25A12, MYL9, BMPR2, COX10, GPI, CITED2, MTX2, PATL1, SLC2A4, ABHD18, LUZP1, SLC25A3, CD9, TMT1A, HSPA9, HINT2, TUSC3, NMRK2, FARP1, GLUL, OSTF1, GATB, MXD1, TMEM164, SMIM12, ABCA1, E2F4, CCL2, GPR4, SRSF10, METTL8, GGCT, MLXIP, EIF2S1, KLF11, NABP1, DUSP3, PIP4P1, FRMPD1, ENPEP, OSTM1, BTG3, TPI1, TBC1D1, SRSF3, VPS8, SNAI2, HMGCS1, STX11, UGP2, PARP3, CEACAM1, ELF4, CCDC152, SLC39A6, LASP1, ITGB3, SNX16, CAMTA1, ABHD11, CA14, MAD2L1BP, PRADC1, LRRC30, GTF2H1, RIMOC1, MYF6, COX7A2, NFKB2, NOS1, MTFR1L, STXBP1, ASB11, LRRC58, ATP1A1, EPRS1, RFLNB, CALD1, NMNAT1, IDH3B, MYORG, MLXIPL, SPRED2, CBLB, CCNL1, NAPA, CFAP206, SC5D, MFN2, ILK, KPNA2, NOP16, CFL1, PECAM1, ATP13A3, CSTB, PEDS1-UBE2V1, GJA5, RCAN1, ACOT11, NDRG1, DLC1, SHISA5, FAT1, FOSL2, SH2D3C, TIMP3, ADGRG1, PGAM2, GNAI1, MBP, ACTA2, MYADM, KLHL2, CORO1C, PHLDB2, ZC3H12D, TINAGL1, SERPINB9, CBL, SLC2A14, FN3K, COQ10A, MINDY2, ELL2
Column: mmc2.xlsx-Acute_Untrained_Exercise-UA_B_increased_female_only_274

Genes (58): CENATAC, DYRK1B, TNFSF10, CACNG1, LNX1, SHISA4, ZNF30, ERG, NIPAL1, TMCC3, DEPTOR, LRRC66, POPDC2, PARP9, ARPP21, GIMAP4, TAS2R3, EPC1, SPRY1, ZNF92, MYLIP, GADD45G, H1-4, SEMA3C, ZNF595, NPHP1, ZFP30, CAVIN4, TP63, G0S2, ELF2, PIK3R1, PGM5, DDR1, HEATR6, CMBL, IFIT1, ART3, TTLL11, GBP4, FMO2, PDIK1L, POC5, SLC29A2, MSTN, GIMAP7, BLCAP, HACD1, SEMA6A, RASA4, ANXA2R, PDE4B, LSMEM1, MYOG, SGCD, FMNL2, FNBP4, SMTNL1
Column: mmc2.xlsx-Acute_Untrained_Exercise-UA_B_decreased_both_65

Genes (42): NVL, RFXAP, MTLN, SRPK3, MPZ, MAP3K7CL, IFI44, APBB2, EPHA7, GET1, SYNPO2L, FAM193B, ARL17B, ZNF225, ZPBP, LONRF1, SLFN5, GOLGA8J, PYGO2, TIA1, CD5L, CLDN25, ZNF540, GP1BA, SRSF5, ZNF799, ZNF608, IFIT3, CALM2, TRIB1, EEF2K, HSPB3, SAMD9, IL18, PRSS58, IRF2BPL, NKAIN2, NKAIN1, RPS6KA1, PRRG1, CHAF1B, CD38
Column: mmc2.xlsx-Acute_Untrained_Exercise-UA_B_decreased_male_only_44

Genes (296): MYOD1, SP3, NBPF11, LMOD3, CFLAR, CEP68, ZNF613, FHL3, ZBTB14, JADE2, ZNF461, SMAD1, ZNF415, AGAP4, LRP4, TMOD4, EFNB2, TMEM220, ABLIM3, ZNF90, EBPL, GNAL, HLF, TBL1X, SOX6, ZNF239, SATB1, SPIN2B, TRAFD1, FOXN2, NBPF1, EFR3A, SMYD2, TRIM7, OTUD4, TRIM32, YLPM1, ZNF211, ZNF223, ERBIN, RHOU, SCARB2, IKZF5, SLC1A3, SERTAD2, ZC3H12C, GATAD1, NUMA1, FARP2, ZNF649, PMS2, SMARCD2, SELENOP, ARRB1, EAPP, PPM1L, SYNE2, ZNF227, CCSAP, AMPD1, CLEC2D, ZNF606, FILIP1, C1orf162, CASTOR2, CNOT6L, ZNF577, ZNF136, ZNF350, LTO1, ACE, KPNA5, IFNAR2, APCDD1, LRP6, BACH2, ZNF557, PPIE, SLC12A6, ZNF43, LRRC69, ZNF382, ZHX1-C8orf76, C1QTNF3, HTRA3, PLXNC1, ZNF107, OSBP, DUSP29, ARHGEF18, GALP, TTC12, ZSCAN29, SLC38A4, TAS2R30, HOXC9, APOL2, PFN2, C1orf21, LRRC38, YIPF7, USP38, TMTC1, PDE11A, ANO6, CTPS2, HDHD2, DHX58, NUDCD2, LRIG3, LPAR6, DIXDC1, NBPF19, MECOM, ZFPM2, IGF1R, ABRAXAS2, CAV3, EFCAB10, HOMEZ, TNFAIP3, RFT1, POGK, PCMTD1, BCL9, CPEB3, PHACTR2, HOXB3, GHR, LCN8, STARD9, SLC9C1, FBXO21, NET1, RPS25, ZNF708, ACSM3, ZKSCAN5, RRAD, PATZ1, CCNT2, VPS37B, JCAD, CASTOR1, PMAIP1, TANK, CAB39, GASK1B, CNTNAP3, TFAP2A, MED13, PPFIA4, USP6, LILRB2, ZNF740, CIRBP, ANK3, GIPC2, ZNF197, NBPF12, CPOX, ZNF426, PGF, ST3GAL1, SFXN5, ZKSCAN8, CRIPT, ARRDC4, ANGPT2, CALM1, JDP2, STAC3, MARCHF7, CTDSP2, DYRK2, PSPC1, TMCC2, CEP295, UBE4A, ZDBF2, ZHX1, ZNF780A, SMC6, DUSP26, ZNF398, BRWD1, H2AC6, CCDC39, PTGR3, ZNF253, PTGIS, ZNF443, ZNF790, DEK, ARFGAP2, ZNF44, CHD9, SGCB, EIF3F, PM20D2, YPEL3, PPP2R3A, SMARCA1, NEK3, RTP4, NFATC3, ICA1, MYLK3, RAB12, ATPSCKMT, DAG1, AKAP6, ZKSCAN1, HSPB1, NT5C2, GRIP2, HAUS1, KIF13A, ZNF626, LRIG1, ASPH, UBE2G1, OR4S1, AGAP6, GCC1, ZFP36, STAM, LDB1, PRTG, MYLK2, TMEM237, BAZ1B, FHIP1A, LMO7, SEC14L1, SERTAD3, FOXP2, SLC35D1, SH3GLB1, SLC18B1, MACIR, JKAMP, NT5C1A, ATP1A2, CABP1, TJP1, EPB41L5, ACSF2, EYA4, HIPK3, SVIL, JPH2, JPH1, GJA1, DIAPH2, DPYD, AVIL, PPIL3, P2RY2, ADCY2, TTC9, TAPBPL, RNF146, SEMA6D, TMEM150A, MID1IP1, MXI1, MPHOSPH6, ZNF440, OBSL1, PPP1R8, PWWP3B, POLA2, NBPF20, KDM3B, MTA3, SSH2, BMPR1A, CLIP1, TNIK, ZNF215, CATSPER3, CFB, ZNF675, ANKRD13C, ZNF331, SLC35D2, ITPRIPL1, KAT2B, EEPD1, GGNBP2, MCM9, TTBK2, RASA4B, SLC36A2, FOXP4
Column: mmc2.xlsx-Acute_Untrained_Exercise-UA_B_decreased_female_only_301

Genes (140): PPP3CA, CASQ2, APOA1, HSD17B10, SCFD1, PKM, A2M, MYBPC2, RSU1, KTN1, PITRM1, C4A, TXNRD1, PLIN4, FN3K, NDUFAF4, EEA1, MYH4, CARS2, SGTA, SEPTIN7, TMSB4X, MECR, SERPINB1, FTH1, ALDH1L1, ALDH4A1, TNNI1, MAOB, AKR1C3, MYL1, MYH3, HMGCS2, S100A11, COBL, ADH1B, MYL3, TPI1, CD81, YWHAZ, CAVIN1, SOD3, PHKA1, FABP4, TMSB10, LDHA, RTN3, CDC37, PHKG1, CD36, NDUFS5, ERP29, RAB18, EIF3E, TPM3, SNTB1, PRKAG1, ANXA3, ARPC2, ESYT1, EPS15L1, GPX3, ALDH2, GNAS, LRG1, MYH7, PDLIM1, ATP2A1, MYOZ3, ENDOG, C6, OPTN, NAMPT, TUBB2A, GPD2, BDH1, PPP1R1A, DCXR, ANXA2, PZP, BIN1, PPIB, SBDS, ARHGEF6, MYBPH, PRPS1, RALB, PUDP, TNNC1, FHL3, SEPTIN2, ACSL1, GLUD1, AGPAT1, HPR, ALDH5A1, CLEC3B, PLIN1, CKB, AK1, SMTN, SLC16A1, FBP2, H1-4, FABP3, HP1BP3, VAT1, TNNT3, UBR4, SETD7, GPD1, PGK1, ANXA5, PEA15, SMTNL2, MT-ND1, MYH1, ASS1, ACSS2, TF, MAPRE1, TUBA1B, FHOD1, LYZ, LMAN1, ADH4, APOC1, HMGB2, ENO3, COX11, MYH6, CP, S100A8, CUL1, GPI, PLG, LDHB, SELENOW, SAA4, GSTK1
Column: mmc2.xlsx-Training-Protein_Name

Paper: PMC12268009 (part 2 of 3)
